Source: Rummagene, which extracts columns of genes from supplementary tables. Genes are given as human symbols even where the study used another organism, and not in the table's order.

Genes (8): BAX, KDR, TIMP1, MMP9, PLAU, GAPDH, MMP2, HGF
Column: tjb-49-02-209.nxml-Table-Gene_name

Paper: PMC12068664
